Paper: PMC10605502
Gene lists read by software from the paper's tables and supplementary files (Rummagene). Names were converted to human gene symbols, whatever the organism studied; row order is not kept.

Column: dentistry-11-00242.nxml--Genes
Caption: PRF lysate, an RNAseq analysis was performed, and the resulting data are shown in **Table 2**  RNAseq. HSC2 cells were incubated with and without PRF lysates for 24 h. The RNA was then subjected to RNAseq analysis. Genes are ranked by expression changes, with a cut-off of 10-foldFOXA1KCNH4SAMD11DPP7TCHHL1IFI44LRGS16ROM1SH2D3CPIFOBLNKCACNA1AKRTAP19-1ATOH8S1PR1CAMK2AC10orf99TMPRSS11ETTLL3PDE3ATMEM86ASMAD9ZNF691RCAN2ACAA2CCL26WDR93RBBP8NLSLC41A2TM7SF2NUPR1GBP2PAPLNSERPINI1
Genes (9): CDC45 E2F1 FAM111B H1-1 H1-3 H2AC14 MCM10 PCNA SULT1B1

Column: dentistry-11-00242.nxml--Upregulated_Genes
Genes (47): AMIGO2 ANKRD44 APCDD1L AREG CAMP CCNE2 CDC45 CDCA7 CDH11 CLCF1 CLMP E2F1 ETV5 EXO1 F2R FAM111B GLI2 GPR68 GPSM3 H1-1 H1-3 H2AC14 H2AC20 H4C3 IL1A IL1B IL1R2 IL1RN KLF14 LRRC75B MAMDC2 MCM10 MMP9 MYBPHL NAV3 ORC1 OTUB2 PLXNA4 RAET1L RUMY4 SLCO4A1 SPRED1 SULT1B1 VAX1 VEPH1 XYLT1 ZNF367

Column: dentistry-11-00242.nxml--Unnamed_2
Genes (34): ACAA2 ATOH8 BLNK CACNA1A CAMK2A CCL26 CIMAP3 DPP7 FOXA1 GBP2 GPR15LG IFI44L KCNH4 KRTAP19-1 NUPR1 PAPLN PDE3A RBBP8NL RCAN2 RGS16 ROM1 S1PR1 SAMD11 SERPINI1 SH2D3C SLC41A2 SMAD9 TCHHL1 TM7SF2 TMEM86A TMPRSS11E TTLL3 WDR93 ZNF691
